Gene lists read by software from the paper's tables and supplementary files (Rummagene). Names were converted to human gene symbols, whatever the organism studied; row order is not kept.

Genes (12): ALDH1A3 ACTB SOX2 ALDH1A2 ABCG2 POU5F1 CD248 HPRT1 PROM1 NANOG ALDH1B1 ALDH1A1
Column: cancers-11-01224.nxml--Gene
Caption: qualitative assessment of amplicons. The primer sequences used for expression analysis are listed in **Table 2**  Sequences of Primers Used for Expression AnalysisALDH1A1ALDH1A2ALDH1A3ALDH1B1OCT4NANOGSOX2ABCG2CD133endosialinMRP1HPRT1ACTB

Paper: PMC6769487
